Gene lists read by software from the paper's tables and supplementary files (Rummagene). Names were converted to human gene symbols, whatever the organism studied; row order is not kept.

Genes (8): ACSL1 ASAH1 DPP4 FGF12 PEG10 PTPRN SPTSSB TRNP1
Column: mmc1.pdf-1-C12orf75

Genes (6): CABP7 CHD7 DBN1 EYA2 HES6 USP18
Column: mmc1.pdf-1-Unnamed_6

Paper: PMC12305560
